Gene lists read by software from the paper's tables and supplementary files (Rummagene). Names were converted to human gene symbols, whatever the organism studied; row order is not kept.

Genes (6): CD47, MME, CD70, CD99, CD33, ANPEP
Column: 41467_2024_53535_MOESM1_ESM.pdf-3-Unnamed_7

Genes (6): SAR1B, RWDD2A, MICAL2, BBC3, CD68, CD36
Column: 41467_2024_53535_MOESM1_ESM.pdf-5-BCL2L11

Genes (5): CD244, IL3RA, PTEN, CD38, CD9
Column: 41467_2024_53535_MOESM1_ESM.pdf-5-CD45

Genes (9): BAD, BCL2A1, BIK, BCL2, CPT1A, CD36, MCL1, BID, CLPB
Column: 41467_2024_53535_MOESM1_ESM.pdf-6-Protein_Gene

Genes (176): BCOR, ATM, HNF1A, TRRAP, CUX1, RAD51D, NPM1, BCL6, APC, FOXO1, SRSF2, PCLO, PIK3CG, FLT3, SETBP1, MCL1, ASXL1, TET2, MDM4, TNFRSF11A, CARD11, JUN, PDCD1LG2, PTCH1, MPL, PARP3, SMO, PLCG2, KDM5C, LRP1B, HDAC7, EPHB1, DNMT3A, TCF3, FGFR4, ARID1A, STAG2, STK11, FLYWCH1, PIK3R2, NOTCH1, RPTOR, FGF6, CUL4A, FANCI, KDM2B, FGFR3, BCORL1, ZNF24, FBXO11, PTPN6, PDCD11, CCND2, FBXW7, ERBB4, NCOR1, PIM1, NOTCH4, CBL, ECT2L, IRF1, MEF2B, BACH1, IDH2, XBP1, CAD, RAD51B, MYO18A, INPP4B, AR, PRKDC, HGF, WT1, CSF1R, EZH2, MAP3K1, H1-2, LRRK2, INPP5D, BRD4, FANCG, EPHA5, PIK3R1, IKZF1, CHEK2, PARP2, JAK3, NOTCH2, KMT2C, CDH1, SF3B1, SOCS1, CDK8, NOD1, YY1AP1, MAPK1, FANCF, NTRK3, AURKA, SPEN, ATR, ASMTL, RELN, CALR, JARID2, BRCA1, ERBB2, BLM, CSF3R, TP53, PNRC1, IDH1, ATRX, MAP3K6, PDK1, ROS1, RPA1, H1-3, ETS1, FGFR2, XRCC3, FANCA, BRCA2, KMT2A, PTPN11, FGFR1, CD274, DTX1, MALT1, SH2B3, STAT6, CD36, TLL2, FAT3, NCOR2, RAD21, EP300, MUTYH, RUNX1, CREBBP, NUP93, FLT1, FANCD2, ABL1, ARID2, PDGFRB, IGF1R, GNA13, RAD51C, PAG1, NOTCH3, PARP4, KDM4C, MSH6, PARP1, NUP98, MSH3, TRAF2, CTNNA1, ESR1, BCL11B, KAT6A, AXL, TNFAIP3, CPS1, MITF, MAP3K14, TSC2, TRAF3, DUSP9, IKBKE, FLT4, CILK1, NRAS, WDR90, TSC1
Column: 41467_2024_53535_MOESM5_ESM.csv--Supplementary_Data_2_Genomic_alterations_measured_by_FoundationOne_Heme

Genes (14): EGFR, SMO, KDR, HDAC9, KDM1A, IKBKB, BTK, SLC6A7, PLK1, MAP2K7, ALK, BRAF, MDM2, DOT1L
Column: 41467_2024_53535_MOESM15_ESM.xlsx-Drug_annotations-Unnamed_2

Genes (5): HBB, CSF1, KIT, GYPA, HBD
Column: 41467_2024_53535_MOESM16_ESM.xlsx-Cell_type_markers_used_by_scRNA-Supplementary_Data_13_Sheet_1_Cell_type_markers_used_by_scRNA-seq

Genes (30): LYZ, S100A8, FCN1, IFI30, TNFAIP2, LGALS3, GRN, LYST, NCF2, FGL2, S100A10, ANXA5, PSAP, MS4A6A, FCER1G, MNDA, ANXA1, CD68, FTL, ANXA2, AIF1, VCAN, VIM, IRS2, SRGN, CSTA, CTSS, S100A9, TNFSF13B, MCL1
Column: 41467_2024_53535_MOESM16_ESM.xlsx-Cell_type_markers_used_by_scRNA-Unnamed_1

Genes (28): PIM1, ANGPT1, DAPK1, EEF1A1, SOCS2, SPINK2, TPT1, CD34, SMYD3, ADGRG6, GUCY1A1, NRIP1, MECOM, TPM4, GCSAML, MSI2, SELENOP, HOPX, TPSD1, CEP70, FLT3, PTPRCAP, PDZRN4, TFPI, PCNP, RAB27B, SMIM24, MMRN1
Column: 41467_2024_53535_MOESM16_ESM.xlsx-Cell_type_markers_used_by_scRNA-Unnamed_2

Genes (26): PRTN3, SERPINB1, FGFR1, FBN2, CSF3R, RUNX1T1, PRRT4, PLPPR3, CALR, FABP5, NUCB2, THSD7A, CLEC11A, TRH, TSPOAP1, POU4F1, IGFBP2, HNRNPDL, HSPB1, MPO, ELANE, AZU1, CEBPE, CLEC5A, C12orf57, CD38
Column: 41467_2024_53535_MOESM16_ESM.xlsx-Cell_type_markers_used_by_scRNA-Unnamed_3

Genes (24): RACK1, TPT1, MSRB3, NRIP1, HLF, PCDH9, MSI2, GBP4, EGR1, FAU, PHLDB2, ADGRG6, COMMD6, SPINK2, ANGPT1, CRHBP, MEIS1, FOS, NPR3, EIF4A2, EEF1A1, JUN, GUCY1A1, MMRN1
Column: 41467_2024_53535_MOESM16_ESM.xlsx-Cell_type_markers_used_by_scRNA-Unnamed_4

Genes (29): CD38, PRRT4, IGFBP2, PRTN3, TSPOAP1, NUCB2, CEACAM6, ELANE, CAT, CLEC11A, PCOLCE2, TENT5A, NCOA4, C1QTNF4, CPA3, ERLIN1, SUCNR1, EREG, SPARC, SLC2A5, CALR, MPO, SERPINB1, VAT1, PRSS57, AZU1, TRH, CST7, CTSG
Column: 41467_2024_53535_MOESM16_ESM.xlsx-Cell_type_markers_used_by_scRNA-Unnamed_5

Genes (30): FTL, MS4A6A, PLBD1, FPR1, MNDA, ITGB2, S100A9, FGL2, THBS1, VCAN, S100A8, SAMHD1, ANXA2, CTSH, LYZ, SAMSN1, FCER1G, CD14, CSTA, COTL1, S100A10, FCN1, S100A12, MEGF9, S100A6, LGALS1, PSAP, IFI30, CTSS, TYROBP
Column: 41467_2024_53535_MOESM16_ESM.xlsx-Cell_type_markers_used_by_scRNA-Unnamed_6

Genes (43): ABCB9, MROH7, TOP6BL, CCR10, KCNG2, FCRL2, SPAG4, PNOC, ZNF165, HLA-DOB, H2AC8, MZB1, REN, XBP1, IRF4, EAF2, GPR25, TMEM156, DENND5B, TNFRSF17, H2BC8, MAN1A1, P2RX5, RASGRP3, MANEA, ST6GALNAC4, CD38, RGS13, SIK1, LIME1, ANGPT4, PAX7, MAST1, AMPD1, GNG7, PRDM1, UGT2B17, CD79A, CD27, PDK1, ZBP1, TGM5, KCNA3
Column: 41467_2024_53535_MOESM16_ESM.xlsx-Cell_type_markers_used_by_scRNA-Unnamed_7

Genes (62): CD96, TRAT1, CRTAM, PRF1, KLRC4, MAP4K1, KLRF1, PTPRCAP, SIRPG, PTGDR, ICOS, UBASH3A, PVRIG, GNLY, KLRD1, CD8B, PIK3IP1, GRAP2, KLRB1, CCL5, BCL11B, LCK, KLRK1, GZMA, CD2, CD3D, CD3G, MAP9, LY9, CTSW, CST7, LAG3, CD8A, RASA3, KLRC3, FLT3LG, DPP4, CD247, NCOR2, NKG7, IL7R, GPR171, CD7, CD3E, LIME1, DUSP2, LTB, GZMM, DSC1, GZMK, GZMB, TCF7, CD27, FCMR, CD6, ZAP70, NCR3, ITK, GZMH, LEF1, SH2D1A, CD69
Column: 41467_2024_53535_MOESM16_ESM.xlsx-Cell_type_markers_used_by_scRNA-Unnamed_8

Genes (47): WNT7A, UBASH3A, SERGEF, CD247, RASGRP2, DSC1, CMKLR2, MAP4K2, ACAP1, LEF1, DPP4, LCK, LY9, MAP4K1, FCMR, VILL, IL7R, PGGHG, CD3D, LAT, FLT3LG, ZAP70, ICOS, NCOR2, BCL11B, SH2D1A, GZMM, LTB, EPHA1, CD2, LIME1, GRAP2, GAL3ST4, ZNF324, RADX, CD40LG, GALR1, CD3G, ITK, SIRPG, TCF7, ANKRD55, MAP9, CCR7, CD27, CD7, TRAT1
Column: 41467_2024_53535_MOESM16_ESM.xlsx-Cell_type_markers_used_by_scRNA-Unnamed_9

Genes (55): CD96, TEP1, KIR2DL1, S1PR5, KLRC4, ZAP70, TTC38, MGAM, SH2D1A, GNLY, PVRIG, PRR5L, IL12RB2, NME8, IL2RB, TBX21, TXK, PTGDR, CTSW, KLRF1, LCK, CDHR1, MS4A3, PRF1, PTPRCAP, CD244, KIR3DL2, GZMB, DEFA4, PLEKHF1, GZMH, CD160, NAALADL1, ELANE, ZNF135, GZMK, IL18R1, IL18RAP, KLRB1, CST7, CD2, GFI1, CD7, GZMA, KLRC3, CCL5, CAMP, GZMM, CD247, KLRD1, KLRK1, NKG7, CEACAM8, BPI, AZU1
Column: 41467_2024_53535_MOESM16_ESM.xlsx-Cell_type_markers_used_by_scRNA-Unnamed_10

Genes (58): KIR2DS4, PTGER2, GPR18, IL2RB, CD244, IL18RAP, PVRIG, KLRK1, GZMA, PTPRCAP, TXK, FASLG, CTSW, CD69, CCND2, CCL5, LCK, IL18R1, S1PR5, APOL6, SH2D1A, CD247, SOCS1, PRF1, CST7, NAALADL1, GZMB, GPR171, DPP4, KLRC3, KIR3DL2, PTGDR, CD96, GRAP2, KLRB1, NCR3, IL12RB2, TNFSF14, CCL4, KLRD1, KIR2DL4, GZMH, NKG7, GNLY, KIR2DL1, APOBEC3G, ZAP70, CDK6, IFNG, TBX21, KLRF1, OSM, GZMM, PRR5L, LTB, LTA, CSF2, CD7
Column: 41467_2024_53535_MOESM16_ESM.xlsx-Cell_type_markers_used_by_scRNA-Unnamed_11

Genes (58): IRF4, BCL11A, CLIC3, HIGD1A, IRF2BP2, MAPKAPK2, TSPAN13, PLD4, PLAAT3, MAP1A, SPIB, IRF8, IFI44L, ITM2C, HERPUD1, RNASE6, UGCG, ALOX5AP, LILRA4, PTPRS, GZMB, PTCRA, CD164, CLEC4C, SIVA1, NUCB2, DCK, IRF7, TCL1A, IL3RA, SUSD1, RRBP1, OFD1, GNG7, DHRS7, CXCR3, SERPINF1, CLN8, SNRNP25, ERP29, PLP2, SPCS1, CCDC50, OGT, SEC61B, PPP1R14B, PLAC8, TPM2, IDH3A, LAMP5, DERL3, TCF4, FKBP2, SMPD3, GPR183, SEL1L3, NIBAN3, RNASET2
Column: 41467_2024_53535_MOESM16_ESM.xlsx-Cell_type_markers_used_by_scRNA-Unnamed_12

Genes (89): SPTA1, BSG, MYL4, MAP2K3, TFDP1, METAP2, CMAS, HSPD1, SLC2A1, TOP1, SLC4A1, GCLM, CPEB4, TMEM14C, SLC25A39, RAD23A, HBA1, TUBG1, SLC25A37, GFUS, SOX6, PPIA, UROD, CA2, HEMGN, MIMS2, UBAC1, KLF1, LXN, ALAS2, CKS2, FBXO7, UBE2S, NUCLEOLIN, HSPA8, HMBS, STOM, BPGM, HSP90AA1, PRDX2, TFRC, RRM2, UROS, GYPB, AHSP, HK1, FECH, CCNB1, RHCE, CA1, MGST3, EIF2AK1, TMEM14B, HBD, SELENBP1, HAGH, HNRNPA2B1, REXO2, HBA2, UBB, BLVRB, DNAJC9, GSPT1, BNIP3L, NUDT4, FKBP8, GYPA, HBB, MINPP1, SNCA, GYPC, GLRX5, OAT, HES6, RAN, H1-0, HSP90AB1, CD36, TLCD4, YBX1, NCOA4, MPC2, EPB42, ANK1, RHAG, SERBP1, CPOX, TRIM58, HBM
Column: 41467_2024_53535_MOESM16_ESM.xlsx-Cell_type_markers_used_by_scRNA-Unnamed_13

Genes (110): LMAN2, REEP5, MZB1, SPCS2, HERPUD1, PDIA3, TMED2, FKBP11, XBP1, DNAJC3, HDLBP, SELENOM, SSR2, UBC, TMED9, MTDH, NUCB2, CANX, DERL1, SEL1L, LMAN1, TMED10, PDXK, ERGIC3, UBALD2, SPCS3, RHOB, SRM, CRELD2, PDIA6, GAS6, OSTC, HSP90B1, TPD52, ERLEC1, PPIB, SRPRB, SELENOS, PRDM1, PRDX4, FKBP2, MANF, SDC1, DDOST, ITM2C, PRELID1, SERP1, CYBA, DNAJB9, SEC61G, KRTCAP2, KDELR1, MYDGF, GLRX, SSR4, GSTP1, PRDX1, CLPTM1L, TNFRSF17, SELENOK, SEC11C, RABAC1, HM13, PDIA4, TMBIM6, H1-10, ERGIC2, ERN1, ELL2, PLPP5, HSPA5, SPAG4, CHCHD2, TMEM258, EIF5, CCPG1, BTG2, TMEM208, SUB1, DUSP5, SPCS1, P4HB, TMEM59, JCHAIN, TXNDC15, SSR3, HLA-C, EAF2, SEC61B, CD38, POU2AF1, DNAJC1, ISG20, PIM2, PSME2, FBXW7, ALG5, KDELR2, UBE2J1, PELI1, RRBP1, CD27, SDF2L1, RPN2, TXNDC11, TOR3A, TRAM1, CHID1, COPE, DERL3
Column: 41467_2024_53535_MOESM16_ESM.xlsx-Cell_type_markers_used_by_scRNA-Unnamed_14

Genes (282): NAMPT, CD74, SRSF5, MYL6, TIMP3, NCOA7, TMSB10, NPW, HSP90AB1, SUMO2, HMGB2, MAFF, MYADM, ZFP36L2, NACA, ALOX5AP, CEBPD, S100A11, GSTP1, FOS, TNFAIP3, NR4A1, HMGB1, BCL2A1, GSTO1, PPIB, ARPC2, EEF2, CFL1, PNRC1, RBM3, CST3, TYMS, SLC25A37, UBC, LTB, OAZ1, C1QTNF4, TUBA1C, EIF1, CXCL8, IRF1, RACK1, RBM39, ATP5MC2, RGS10, PFDN5, NFKBIA, TUBA1A, MS4A3, AREG, APLP2, HLA-B, ARMH1, HBD, IER2, CAVIN2, IFI27, ITM2B, LMNA, STAT1, HNRNPDL, ACTG1, IFI6, CALM2, IL5RA, CLC, BST2, HLA-DPA1, ZFP36, H4C3, CKS2, SERPINB6, UBA52, HPGDS, CLIC1, DDX5, LEPROT, LYL1, SRSF9, TSC22D1, FCER1A, TMSB4X, TLN1, HBB, CCL5, CA2, DUSP6, CALR, TUBB4B, TXN, CD69, JUN, H2AZ1, SFPQ, STMN1, ARL6IP4, NPR3, H3-3B, RUFY1, CFD, ANP32B, EIF3H, HLA-E, MCL1, ELF1, HLA-C, MGST1, MACROH2A1, MT2A, FAU, TUBB, RHEX, LY6E, FUS, AZU1, TPT1, TGFB1, GMFG, CXCR4, COMT, MDK, S100A4, RAP1B, UBE2S, KLF2, EEF1A1, EEF1B2, SAP30, UBE2C, VAMP8, JUNB, CALM1, TCN1, TUBA1B, CLEC11A, SEC11A, EGR1, SRGN, CD63, SSR4, BTF3, ACTB, CENPF, NAP1L1, YBX1, IFIT3, CPA3, CXCL3, IL32, IFI44L, PABPC1, FXYD5, UBB, SET, IGLL1, TPSAB1, ZFP36L1, TPM3, SOX4, TKT, TPM4, TIMP1, LPAR6, FKBP1A, TFPI, TAGLN2, FCGRT, MARCKSL1, BTG1, CCNI, NKG7, RUNX1T1, EGFL7, H2AC6, IFITM2, B2M, GLUL, ISG15, HLA-A, MYL12A, H1-10, ARPC1B, ANKRD28, CEBPB, IGFBP7, VIM, PIM3, NPM1, ANXA1, GNG11, TPSB2, TOP2A, H3-3A, GAPDH, ENO1, LYZ, ELANE, MARCKS, YBX3, CIRBP, SAMSN1, HBA2, BTK, RAB32, HDC, SH3BGRL3, TXNIP, MAN1A1, HSP90AA1, NASP, CDK6, HMGN2, S100A10, S100A6, JUND, HNRNPA1, DNAJB6, LIMS1, TSC22D3, ID1, ADCYAP1, CYBA, MPO, PTPRC, CRHBP, POU4F1, HSP90B1, YWHAH, MNDA, PNN, PRDX2, PLIN2, PRTN3, RAN, CD99, EIF3E, HBA1, PPP1R15A, ARHGDIB, PRSS57, EIF4B, MYL12B, ARPC3, NOP53, HNRNPA2B1, LMO4, PFN1, HLA-DPB1, BPTF, DUSP1, CSF3R, SARAF, GSN, KLF6, DUSP2, EEF1D, GCA, PTTG1, HLA-DRB1, HLA-DRA, CD48, SAT1, CXCL2, GPX4, TSPO, FTL, IL7R, SPTBN1, SOCS3, PTMA, NFKBIZ, IL33R, HPGD, HOMER3, ZEB2, CDC42, FOSB, FTH1, STXBP2, BLVRB, SERPINB1
Column: 41467_2024_53535_MOESM16_ESM.xlsx-Cell_type_markers_used_by_scRNA-Unnamed_15

Genes (107): EEF2, CXCR4, PRDM2, HLA-DMA, FTL, SARAF, PNRC1, CIRBP, TPM3, ARPC3, LIMD2, TMSB4X, PPDPF, ARHGDIB, HLA-DRB1, POU2F2, PTPRC, HLA-B, HLA-C, PABPC1, PRRC2C, EEF1D, CD52, CD79A, JUNB, SP100, HNRNPDL, HERPUD1, MAP3K8, DDX5, RNASET2, BTF3, YWHAZ, TMSB10, UBA52, SH3BGRL3, CORO1A, PNISR, TNFRSF13C, ACTG1, TOMM7, STK4, SLC25A6, FTH1, SRSF5, HLA-DQB1, SF1, HLA-E, PFDN5, SMCHD1, CDC42, JUND, KMT2E, BTG1, KLF2, CD48, MYL12A, B2M, ANAPC16, FAU, LAPTM5, CALM1, HLA-DRA, CYBA, NOP53, IFITM2, ERP29, SERP1, HLA-A, EZR, NFKBIA, ARID5B, HBA2, SMAP2, SSR4, UBC, HLA-DPB1, ARPC2, ISG20, DDX3X, LTB, HBA1, COTL1, EIF1, RALGPS2, H3-3B, CD74, HLA-DQA1, SEPTIN7, TXNIP, MS4A1, ATP6V1G1, BANK1, HBB, HLA-DPA1, CLIC1, TLE5, EIF3F, CD79B, CD37, CCNI, EMP3, KLF6, TSC22D3, HLA-DRB5, NACA, HLA-DQA2
Column: 41467_2024_53535_MOESM16_ESM.xlsx-Cell_type_markers_used_by_scRNA-Unnamed_16

Genes (112): SARAF, CD3G, HBA1, CCL4, DDX5, ARL4C, PNISR, CALM1, PRF1, IKZF1, HNRNPDL, UBA52, AREG, FGFBP2, FTH1, STK4, ATP6V1G1, GNLY, PRTN3, ARHGDIB, ELANE, CD52, PFN1, NOP53, IFITM2, TLE5, EEF1A1, TSC22D3, KLF2, SRSF5, EIF1, KLRD1, CD3D, ARPC2, GZMH, HBB, NSA2, ACTG1, PNRC1, CST7, HLA-C, HCST, TOMM7, GZMB, BTF3, LEPROTL1, H3-3B, SEPTIN7, EIF4B, CXCR4, MYL12A, DUSP2, PIK3IP1, ZFP36L2, JUND, CD3E, SERP1, GZMK, NKG7, EIF3E, HLA-A, SLC25A37, MYL12B, CDC42, PTPRC, ARPC3, PIK3R1, FAU, CCNI, CD69, SRGN, HLA-B, BTG1, IL32, FYB1, TNFAIP3, AZU1, CD48, GZMA, PFDN5, TPM3, HBA2, CORO1A, CYBA, SYNE2, EEF1D, S100A4, VIM, JUNB, PABPC1, UBC, ANXA1, SSR2, IL7R, FXYD5, YWHAB, HLA-E, TMSB4X, NACA, TPT1, B2M, EVL, GMFG, S100A10, SH3BGRL3, CIRBP, CCL5, SF1, LTB, TMSB10, TXNIP, PPP2R5C
Column: 41467_2024_53535_MOESM16_ESM.xlsx-Cell_type_markers_used_by_scRNA-Unnamed_17

Genes (26): CD70, MME, ANPEP, CD22, CD33, CD99, HAVCR2, IL3RA, PTPRC, CD34, CD244, CDK4, CD38, ITGA2B, CD9, THY1, CD36, TFRC, CDK6, PTEN, BCL2, RB1, CALR, CD47, CD96, CD200
Column: 41467_2024_53535_MOESM17_ESM.xlsx-AML-Unnamed_2

Genes (28): CD33, CD244, CD99, CD34, MYC, CD9, ITGA2B, IL3RA, PTEN, CLEC12A, MME, THY1, CALR, TFRC, CD22, CD96, CD38, ANPEP, CD36, BCL2, HAVCR2, CD47, CDK4, CDK6, PTPRC, CD70, RB1, CD200
Column: 41467_2024_53535_MOESM19_ESM.xlsx-Figure1d-Unnamed_4

Genes (22): BCL2L11, BIK, BCL2L2, BID, KIT, FCGR1A, BAD, CD68, CLPB, PMAIP1, CD36, BCL2, BAK1, BBC3, BCL2A1, CPT1A, PRKAA1, MCL1, ITGAM, BAX, BCL2L1, CD34
Column: 41467_2024_53535_MOESM19_ESM.xlsx-Figure_3d-Figure_3d_Association_between_vernetoclax_resistance_and_expression_of_selected_genes

Genes (44): NEDD8, DTYMK, ORC6, NCAPD3, NDUFA8, RBX1, POLD3, NDUFAF1, DDX55, NDUFA12, UBE2T, SKP2, PPIH, FANCB, VBP1, SPC25, ARCN1, SNRPD3, SMC2, NIP7, CCT5, RPA2, ZWINT, MCM10, CLSPN, FKBP2, SPDL1, DCLRE1B, CHEK1, POLR3K, MRM2, CKS2, MAGOHB, EXO1, UQCR10, MELK, OIP5, SKA2, ICMT, ESCO2, PPM1G, POP7, RAD51C, TDP1
Column: 41467_2024_53535_MOESM19_ESM.xlsx-Figure_4b-Unnamed_2

Genes (48): RAD51C, NDUFA8, ESCO2, SPC25, ZWINT, RBX1, MCM10, NDUFB6, NME1, DTYMK, DCLRE1B, MELK, ZMPSTE24, LSM5, GTF3C6, PPIH, POP4, SRRT, MCM3, PCMT1, TUBB4B, BORA, NEDD8, VBP1, RPA2, NIP7, SGO2, PPIL1, CHEK1, UBE2T, DIPK2A, POLR1B, SMC2, SKP2, SAC3D1, CISD1, SKA2, CLSPN, UQCR10, CKS2, POLD3, PPIA, EXO1, NCAPD3, MAGOHB, NDUFA12, FANCB, CENPQ
Column: 41467_2024_53535_MOESM19_ESM.xlsx-Figure_4b-Unnamed_3

Genes (37): CDK6, CD22, PTEN, BCL2, MME, RB1, TP53, HLA-B, KIT, MKI67, CD36, CD70, CD96, PTPRC, LILRB4, ITGA2B, IL3RA, CALR, ANPEP, CD9, CD38, HLA-C, HLA-DRA, CD47, CD34, CDK4, CREB1, HLA-A, FLT3, CD33, CD200, THY1, MYC, CD244, TFRC, CD99, CLEC12A
Column: 41467_2024_53535_MOESM19_ESM.xlsx-Supplementary_Figure_6a-b-Suplementary_Figure_6a-b_Compariosn_of_venetoclax-resistance_associations_for_CyTOF_markers_across_technologies

Genes (38): MICAL2, CD36, BCL2L2, CPT1A, IL3RA, HSH2D, MCL1, CLPB, BAD, CPT1B, BBC3, BCL2A1, BCL2L1, PFKFB2, CTSB, PRKAA1, MAMDC2, ITGAM, PMAIP1, RWDD2A, DIPK2A, ACAP1, BCL2L11, ARMC10, BIK, FCGR1A, PPARD, BID, UBQLN2, BAX, CDK6, BAK1, ANXA5, ANKRD37, ADA2, SAR1B, CD34, CD68
Column: 41467_2024_53535_MOESM19_ESM.xlsx-Supplementary_Figure_6c-Unnamed_1

Paper: PMC11525670
